Paper: PMC7710715
Source: Rummagene, which extracts columns of genes from supplementary tables. Genes are given as human symbols even where the study used another organism, and not in the table's order.

Column: 41419_2020_Article_3238.nxml--Gene
Caption: PGC-1α and PGC-1β, master regulators of mitochondrial biogenesis and metabolism, were suppressed across aging tissues**2**  Up and downregulated metabolic genes in CD4 T cells with >2 fold changesOXPHOSBAXIDH2UQCFRS1NDUFA3COX11NDUFB4GlycolysisPFKFB4Lactate production and transportersSLC16A10GluconeogenesisGPT2ADH5GALMGlycogen metabolismHexosamine metabolismPentose phosphate pathwayTALDO1Glycerol/fatty acid/cholesterol synthesisACAT1ACSM3GPD1LSerine/ glycine/one-carbon metabolismGCSHGLDCMAT2BMTHFD2PSAT1TCA cyclePDK1SDHAF1SUCLG2Glutamine transporters and glutaminolysisRedox balanceME2Fatty acid oxidationALDH3A2HADHPAFAH1B2ACSL4Nucleotide metabolismAK5AMPD3DCKPAICSPNPPPATRRM1RRM2TK1TYMSUPP1Mitochondrial biogenesis
Genes (19): ACADL, ACADM, CPT1C, DGAT1, FASN, G6PD, GAPDH, GPAT2, GPX1, HMGCR, HMGCS1, NFE2L1, PCK1, PPARA, PPARGC1A, PPARGC1B, SOD1, TFAM, TP53

Column: 41419_2020_Article_3238.nxml--Category
Genes (38): ACAT1, ACSL4, ACSM3, ADH5, AK5, ALDH3A2, AMPD3, BAX, COX11, DCK, GALM, GCSH, GLDC, GPD1L, GPT2, HADH, IDH2, MAT2B, ME2, MTHFD2, NDUFA3, NDUFB4, PAFAH1B2, PAICS, PDK1, PFKFB4, PNP, PPAT, PSAT1, RRM1, RRM2, SDHAF1, SLC16A10, SUCLG2, TALDO1, TK1, TYMS, UPP1
